Paper: PMC4721509
Gene lists read by software from the paper's tables and supplementary files (Rummagene). Names were converted to human gene symbols, whatever the organism studied; row order is not kept.

Column: v1.xml-Table_1-Gene_name
Genes (22): UQCRHL SERPINB6 TXN NDUFB4 FKBP1A SMYD1 EIF3B HK2 PDK1 YWHAB FAHD1 MYH6 RTN4IP1 NT5C3A RPS10 GLRX5 HNRNPH1 BCKDHA TUBA4A ACADS ARPC2 PKM
